Paper: PMC7329512
Gene lists read by software from the paper's tables and supplementary files (Rummagene). Names were converted to human gene symbols, whatever the organism studied; row order is not kept.

Column: 13059_2020_2065_MOESM2_ESM.xlsx-Suppl_Table_2-gene_id
Caption: constructed a set of features detailing the identified clusters around its promoter (Supplementary Table **2**)  Additional file 2: Supplementary Table 2
Genes (894): ABHD5 ABI3 ABLIM1 ABTB3 ACAP1 ACSL1 ACSS2 ACTA1 ACTN1 ADAM15 ADAM19 ADAM9 ADAMDEC1 ADAP1 ADCY3 ADCY7 ADCY9 ADGRD1 ADGRE5 ADISSP ADORA2A ADORA3 ADPRHL1 AEBP1 AFAP1L2 AGPAT2 AGPAT3 AGTRAP AIFM3 AK1 AKAP19 ALDH3B1 AMPD2 ANG ANKRD13D ANKRD22 ANKRD23 ANKRD33B ANKS6 ANO10 ANPEP ANXA1 AOAH AP1S3 AP5B1 APLP2 APOBEC3A APOBR APOC1 APOE APOL3 AQP3 ARAP1 ARAP3 ARHGAP21 ARHGEF40 ARID3A ARID5B ARPC1B ARPIN ARPIN-AP3S2 ARRB1 ASCL2 ASF1B ASGR1 ASGR2 ASRGL1 ATG16L2 ATG3 ATG7 ATIC ATOH8 ATP2A3 ATP6V0C ATP6V0D1 ATP6V1F AZI2 B3GNT7 B3GNT8 BACH1 BAIAP2 BAIAP3 BATF3 BBC3 BCAS4 BCL2 BCL3 BCL7A BID BIN2 BLNK BRI3 BSG BST1 BTBD19 C10orf105 C11orf21 C11orf24 C12orf57 C17orf107 C19orf38 C1QA C2 C3 C3orf18 C5AR2 CA11 CACNA2D4 CALML4 CALML6 CAMK1 CAMK4 CANX CAPG CAPN2 CAPNS1 CAPZA2 CARD11 CARD9 CARMIL2 CASS4 CATIP CATSPER1 CAVIN3 CBLN3 CBR3 CBX5 CBX7 CCDC159 CCDC50 CCDC78 CCL2 CCR1 CCR6 CCR7 CD14 CD151 CD163 CD180 CD19 CD1D CD22 CD244 CD27 CD300C CD300E CD300LB CD300LF CD320 CD37 CD4 CD40 CD63 CD68 CD70 CD72 CD79A CD79B CD81 CD93 CDA CDC42EP2 CDC42EP4 CDCA7L CDH23 CDKN1A CEACAM21 CEACAM4 CEBPA CEBPB CEBPE CELSR1 CENPM CES1 CHI3L2 CHML CHST15 CIITA CITED4 CKM CLCF1 CLEC10A CLEC11A CLEC17A CLEC2D CLEC4E CLMB CLMN CLN3 CMKLR1 CMTM3 CNFN CNTNAP2 COL9A3 COLGALT1 COMT CORO1B CORO2B COTL1 COX6A2 COX8A CPNE2 CPNE5 CPNE8 CPPED1 CPT1A CPVL CREG1 CRISPLD2 CRYBG3 CSF1R CSF3R CST3 CSTB CTBP2 CTC1 CTSA CTSD CTSL CTSZ CXCL16 CXCR2 CXCR5 CXXC5 CYB561A3 CYBRD1 CYP11B1 CYSTM1 CYTH4 DENND5A DENND6B DERL3 DGKZ DHRS4L2 DIPK1A DIPK1B DLG4 DMPK DMWD DNAJC5B DNASE2 DOCK5 DOCK9 DOK2 DOK3 DOK7 DRAM1 DSP DTNB DTX1 DUSP1 DUSP3 DUSP6 DUSP7 DYNLT4 EDEM1 EEF1A2 EEIG1 EHD3 ELAPOR2 ENHO ENKUR ENO1 ENO2 EPHB2 EPS8L2 EREG ETS2 EVA1B EVL FADS1 FAM124B FAM13A FAM167A FAM169A FAM20C FAM53B FAM81A FAS FBP1 FBXL5 FBXO6 FCAR FCER2 FCMR FCN1 FCRLA FERMT3 FES FFAR2 FGL2 FGR FKBP5 FLNC FLT3 FNDC11 FPR1 FPR3 FRAT1 FSCN2 FSTL3 FTH1 FTL FUT4 FXYD1 FXYD7 FYB1 GAA GABARAP GALE GALNT12 GAMT GCH1 GDE1 GEN1 GIMAP1 GIMAP1-GIMAP5 GIMAP5 GIMAP8 GLB1 GLDC GLIPR1 GLIPR2 GNA15 GNAI2 GNAQ GNAZ GNG7 GP9 GPBAR1 GPR35 GPX1 GRAMD1B GRAP2 GRB10 GRN GSDMB GSDME GSTP1 GZF1 H2AC13 H2AC14 H2BC14 HAGHL HAL HCAR2 HCAR3 HCST HEBP1 HGF HIP1 HLA-DOA HLX HMCES HNMT HP HRH2 HSPA6 HTR3A HYAL2 IARS1 ICAM1 ICAM4 IFFO1 IFI30 IFITM3 IFNGR2 IFNLR1 IGFBP4 IGLL5 IGSF6 IL10 IL10RA IL10RB IL17RA IL18 IL1B IL21R IL23A IL2RA IL31RA IL4R IL6R ILK IMPA2 INKA1 IPCEF1 IQGAP2 IRAG1 IRAK3 IRF4 ISG15 ISYNA1 ITGA7 ITGAL ITGAX ITGB2 ITGB7 ITPK1 ITPR3 ITSN1 JCHAIN JDP2 JOSD2 KBTBD11 KCNA3 KCNE1 KCNH3 KCNK6 KCTD12 KDM4B KIAA0930 KIF23 KLF4 KNSTRN LAMA5 LAMB3 LARGE2 LBH LCK LCN10 LCP2 LDB3 LDHD LGALS12 LGMN LILRA4 LILRA5 LILRA6 LILRB4 LIME1 LIMS2 LMO2 LOC124903372 LOXL3 LPAR5 LPCAT2 LRG1 LRMDA LRPAP1 LSP1 LSR LTA LTB LTB4R2 LTBP3 LTBR LY9 MAN1C1 MAP1LC3B2 MAP3K11 MAPK13 MARCO MATK MCAM MCEMP1 MCOLN2 MDGA1 MDN1 MEFV MEGF6 MEGF9 METRNL METTL9 MFAP3L MFAP5 MFSD2A MGAT1 MIDN MITF MLC1 MMEL1 MPEG1 MPO MRAS MRLN MS4A6A MSRB1 MTERF4 MTHFD1 MVB12A MVP MYADM MYBL2 MYCL MYH3 MYH7 MYH8 MYL6B MYO1E MYO1F MYO7A MYOM1 MYOM2 MZB1 N4BP3 NAAA NABP1 NACC2 NADK NAE1 NAGA NAPRT NBEAL2 NCKAP5L NCOA4 NCR3 NDRG1 NECTIN2 NEDD4 NEIL2 NETO1 NEU1 NFAM1 NFE2 NFKBIA NIBAN2 NIBAN3 NINJ1 NINJ2 NIPAL3 NKIRAS2 NKX6-3 NLRP12 NLRX1 NMRK2 NNAT NOD2 NOP10 NR4A1 NRROS NUP88 OAF OAS1 OAZ1 OAZ2 OBSCN ODC1 OGFR OGFRL1 OPTN ORM1 ORMDL3 OSBPL1A OSBPL5 OSGIN1 OTULINL P2RX4 P2RX5 P2RX7 P2RY2 P4HB PADI2 PADI4 PAQR4 PARP15 PARP16 PASK PCBP4 PDCD4 PDE4B PDE6H PDLIM1 PDLIM7 PDXK PECAM1 PER1 PFKFB4 PGAM1 PGAM2 PGD PGLS PHAF1 PIK3CB PIK3R5 PILRA PILRB PISD PIWIL4 PKM PLA2G6 PLA2G7 PLAUR PLBD1 PLCB2 PLCG1 PLD4 PLD6 PLEKHA2 PLEKHB1 PLEKHF2 PLEKHG3 PLEKHO2 PLK3 PLPPR2 PLXNB2 PNOC PNPLA6 PNPLA7 POU2AF1 PPM1F PPP1R14A PPP1R16B PPP1R3C PRAG1 PRAM1 PRCD PRDM11 PRDM2 PRELID1 PRKACA PRKCZ PRKD2 PRLR PRMT2IP PRSS36 PSRC1 PSTPIP1 PTAFR PTCRA PTGIR PTPRCAP PVRIG PYGM QPCT QSOX1 QSOX2 QTGAL RAB11FIP1 RAB20 RAB34 RAB3D RAB44 RABEP2 RAC1 RANGRF RASGRP3 RBM38 RBM47 REEP4 RELL1 RETN RFLNB RHOBTB2 RHOC RHOG RHOH RILP RIN1 RIN2 RMI2 RNASE2 RNASE3 RNASE4 RNF130 RNF135 RNF149 RNF166 ROGDI RP9 RPL8 RPN1 RPS6KA4 RRP12 RUSC2 RXRA S100A10 S100A11 S100A4 S100A6 S100A8 S100A9 S100P SAMHD1 SAP30 SAT2 SBNO2 SCARB1 SCARF1 SCCPDH SECTM1 SELPLG SEMA4A SEMA4B SEMA7A SERHL2 SERINC5 SERPINA1 SERPINB2 SERPINB6 SERPINB8 SERPING1 SFXN2 SGO1 SH2B3 SH3BP1 SHISA8 SHISAL2A SIGLEC7 SIGLEC9 SIRPA SIRPB2 SIT1 SLC11A1 SLC12A7 SLC15A3 SLC16A3 SLC19A1 SLC22A15 SLC22A4 SLC25A20 SLC26A6 SLC27A3 SLC29A1 SLC2A3 SLC31A2 SLC35D2 SLC39A1 SLC3A2 SLC43A2 SLC44A2 SLC49A3 SLC49A4 SLC4A7 SLC67A1 SLC6A16 SLC6A6 SLC8A1 SLCO3A1 SLFN12 SNX27 SNX33 SORT1 SP140 SPARC SPIB SPINT1 SPN SPNS3 SPOCK2 SPPL2B SPTAN1 SQSTM1 SRGN SRXN1 SSH3 ST6GALNAC4 STAB1 STING1 STRBP STX10 STX11 SULT1A1 SWAP70 SYBU SYNPO SYT17 SYTL3 SYVN1 TACC3 TAL1 TALDO1 TAS1R3 TBC1D10C TBC1D8 TBX21 TC2N TCAP TCIRG1 TCL1A TDRD9 TEAD2 TENT5A TESC TET2 TGFBI THAP2 THEMIS2 TIGAR TIPE2 TLDC2 TLR10 TLR4 TLR5 TM6SF1 TM9SF4 TMED1 TMED8 TMEM121B TMEM144 TMEM150B TMEM170B TMEM176A TMEM176B TMEM204 TMEM205 TMEM63A TMEM71 TNFAIP2 TNFRSF13B TNFRSF13C TNFRSF17 TNFRSF18 TNFRSF1B TNFRSF8 TNFSF12-TNFSF13 TNFSF13 TNFSF14 TNFSF8 TNK1 TNNC1 TNNI1 TNNI2 TNNT3 TP53I3 TPD52L2 TPI1 TPM1 TPM2 TPP1 TPPP3 TPST1 TRABD2A TRAF2 TRAF4 TRIM7 TRIM8 TRNP1 TRPM2 TRPM4 TSPAN32 TSPAN33 TSPO TTC24 TTLL4 TTPAL TTYH2 TWF2 TXNRD2 TYMP TYROBP UBIAD1 UBXN11 UNC45B UPK3A UPP1 USP44 USP6NL UTS2B VDR VEGFB VENTX VNN1 VPREB3 VPS37C VSIR VSTM1 WARS1 WDFY4 WDR76 WNT5B WWC2 XKR6 YIF1B ZAP70 ZBED11 ZBP1 ZBTB32 ZBTB7B ZC3H12D ZCWPW1 ZFP30 ZFP36 ZG16B ZMIZ2 ZMYND15 ZNF135 ZNF141 ZNF205 ZNF329 ZNF385A ZNF420 ZNF438 ZNF485 ZNF506 ZNF540 ZNF578 ZNF667 ZNF677 ZNF709 ZNF793 ZNF831 ZNF84 ZSWIM6
